Source: Rummagene, which extracts columns of genes from supplementary tables. Genes are given as human symbols even where the study used another organism, and not in the table's order.

Genes (27): BHLHA15, CA1, CDC6, CDK5RAP2, CDKN1C, DCTD, DIAPH1, EVL, GYPA, HDAC6, IL10RA, IL2RB, JCHAIN, MUC1, NOL3, RRM2, RUNX3, SCART1, SDC1, SERINC2, SMARCD3, SPN, TGFBI, UBAP2L, UNK, ZNF384, ZNF703
Column: fimmu-12-666163.nxml--COVID-19
Caption: infected patients (compared to the other) or severe versus non-severe presentation of COVID-19 ( **Table 1**)  Most significant genes signatures for SARS-CoV-2 infection (upper panel) and severe COVID-19 presentation (lower panel)log2 FCOver-expressed (top-10)CDC6IGLV3-25JCHAINRRM2IGLV3-19IGLV3-1SDC1IGLV3-10IGHV1-24BHLHA15Under-expressed (N=6)HDAC6UNKZNF384TGFBIUBAP2LDIAPH1TUBE early vsOXY0, OXY1, INFL and HLTYCATIP-AS1MTCO1P12GYPACDK5RAP2MUC1NOL3CA1EXTL3-AS1SMARCD3SERINC2Under-expressed (top-10)ENSG00000186076.5EVLDCTDIL2RBSPNCDKN1CRUNX3SCART1IL10RAZNF703

Genes (103): ABHD6, ABI3, ABL1, ABTB3, ADA2, ADCY9, ADGRG1, ADRB2, AJM1, ARHGEF10L, ARRB1, ARVCF, BAHD1, C13orf46, CALHM2, CASS4, CCDC88C, CCR5, CD160, CDKN1C, CHST7, CLEC10A, CLIC3, CPLANE2, CSF1R, CTSW, CX3CR1, CXCR6, CYB561, CYP2S1, DAG1, DCTD, DHX35, DNMT1, DOCK10, DUSP7, EFL1, ENG, ENTPD6, ERBB2, EVL, EXD2, FAM24B, FAM53A, FAM78A, FASLG, FOLR2, GIMAP5, GIMAP6, GPR153, GSE1, HIVEP3, HLA-DRB1, HLA-DRB5, IL10RA, IL2RB, KCTD17, KIR2DL1, LGR6, LLGL1, MED24, MPEG1, MYCL, NAGPA, NCAM1, NSMCE3, OSBPL5, PEA15, PIEZO1, PLEKHF1, PPP1R17, PRF1, PRKX, PRSS23, QDPR, RCC2, RGS12, RTKN, RTL6, RUNX3, S1PR5, SBK1, SCART1, SH2D1B, SLC37A2, SLC46A1, SPN, SYNE2, TARS2, TBX21, TENT4A, TMEM63C, TMEM86A, TOGARAM2, TRIB2, TTYH2, ULK2, UPK3A, ZC3H7B, ZNF324B, ZNF689, ZNF703, ZNF77
Column: Table_5.xlsx-TableS5_DOWN-symbol
Caption: were selected if they were not differentially expressed in OXY0 compared to HLTY ( **Supplementary Table 5**)  Differentially expressed genes as markers of COVID-19 severity  Click here for additional data file

Genes (130): ABCB6, ABCG2, ADM2, AHSP, AKAP19, AKR1C1, ANAPC15, AOC1, ARHGEF37, ARL3, ARL4A, ARPC3, ATP5F1E, ATP5MF, BCL2L11, C12orf76, C1orf122, CA1, CDK5RAP2, CFAP70, CLC, CMTM2, COX15, DESI1, DPCD, DYRK3, EIF2AK1, ELOB, EPCIP, ERFE, FAM228B, FECH, FHL2, FIS1, FSTL4, GABARAPL2, GDPD3, GFOD2, GHITM, GLRX5, GYPA, H1-2, HDGF, HMBS, HOMER2, IDNK, IFIT1B, IL33R, ISCA1, JTB, KLF1, KLHDC8A, LAMA4, LAPTM4B, LOC107983987, LOXL1, MALSU1, MAP1LC3B2, MARCHF2, MARCHF3, MFF, MMRN1, MPC2, MUC1, MYL6, NAA38, NANS, NDUFB1, NDUFB6, NEDD4L, NFKB2, NINJ2, NKAP, NOL3, NQO2, NTAN1, NUDT4, OR1A1, PAFAH1B1, PET100, PIPOX, PNP, PPBP, PRDX5, PSMD4, PSMD6, PTPRN, PTRHD1, RAB2B, RAB32, RCVRN, RHCE, RHD, RILPL1, ROMO1, SACK1A, SEC14L2, SELP, SERINC2, SIAH2, SLC14A1, SLC39A8, SLC6A9, SLC7A5, SMARCD3, SMIM1, SMIM5, SNORC, SOD2, SPTA1, STMP1, TENT5C, THBS3, THEM5, TMCC2, TMEM40, TMEM86B, TNIP1, TPM1, TPST2, TSPAN7, TZMP1, UBL5, UFD1, UQCR11, UROD, VAPA, XCR1, XK, ZMAT2
Column: Table_5.xlsx-TableS5_UP-symbol

Paper: PMC8202013
